Paper: PMC7450082
Source: Rummagene, which extracts columns of genes from supplementary tables. Genes are given as human symbols even where the study used another organism, and not in the table's order.

Column: 41467_2020_18081_MOESM6_ESM.xlsx-Figure_5d-Unnamed_15
Genes (10): F3, F5, F7, ATP5PF, F12, F2, F9, F10, F8, F11
